Gene lists read by software from the paper's tables and supplementary files (Rummagene). Names were converted to human gene symbols, whatever the organism studied; row order is not kept.

Genes (65): VCPIP1 OTULIN USP17L2 USP8 USP29 USP14 UCHL1 USP26 ATXN3 OTUB1 JOSD1 USP19 USP9X USP33 OTUD5 USP7 UCHL3 OTUD7A OTUD7B OTUD6B USP4 USP18 OTUD4 USP3 MINDY2 USP2 PAN2 USP11 USP21 YOD1 ATXN3L UCHL5 USP13 MINDY1 OTUB2 OTUD1 ZUP1 USP10 USP16 USP22 MINDY4 USP28 USP12 USP6 USP32 TNFAIP3 CYLD JOSD2 USP31 USP27X USP25 ALG13 USP1 USP24 OTULINL USP30 USP15 ZRANB1 USP20 OTUD6A OTUD3 MINDY3 USP9Y BAP1 USP5
Column: mmc1.docx-0-Protein_name
Caption: Multimedia component 1

Paper: PMC7982505
